Paper: PMC12501088 (part 1 of 3)
Gene lists read by software from the paper's tables and supplementary files (Rummagene). Names were converted to human gene symbols, whatever the organism studied; row order is not kept.

Column: 262_2025_4187_MOESM4_ESM.xlsx-Table_S2-Unnamed_0
Genes (1371): A1BG AATF ABCC1 ABCC11 ABHD17A ABI3 ABLIM1 ABRACL ACAA2 ACADVL ACAP2 ACIN1 ACP5 ACTB ACTG1 ACTN4 ACTR1A ACTR2 ACTR3 ADA ADAM10 ADAM8 ADD3 ADGRE5 ADGRG1 ADK ADRB2 ADSS2 AGO2 AGTRAP AHI1 AHNAK AHR AHSA1 AKAP13 AKIRIN2 AKNA AKR1B1 AKT3 ALG13 ALKBH7 ALOX5AP AMD1 ANAPC11 ANAPC5 ANKRD10 ANKRD28 ANKRD37 ANP32A ANP32B ANXA1 ANXA11 ANXA5 ANXA6 AOAH AP1G2 AP2B1 AP2M1 AP2S1 AP3S1 APBA2 APBB1IP APEX1 APMAP APOBEC3C APOBEC3G APOO AREG ARF5 ARF6 ARHGAP15 ARHGAP25 ARHGAP26 ARHGAP30 ARHGAP9 ARHGEF3 ARID5B ARIH1 ARL4A ARL4C ARL6IP1 ARL6IP5 ARL6IP6 ARPC1B ARPC2 ARPC3 ARPC4 ARPC5L ARPP19 ARRB2 ARRDC3 ASAP1 ASXL2 ATF3 ATG5 ATM ATP1A1 ATP1B3 ATP5F1C ATP5MC1 ATP5MC3 ATP5ME ATP5MF ATP5PB ATP5PO ATP6AP1 ATP6AP2 ATP6V0D1 ATP6V0E2 ATP6V1F ATP8A1 ATP8B4 ATXN1 AUTS2 B3GAT3 B4GALT1 BACC1 BACH2 BATF BAX BAZ1B BBLN BCAS2 BCL11B BCL2 BCL3 BDP1 BHLHE40 BICDL1 BIN2 BIRC2 BIRC3 BIRC6 BLOC1S1 BLOC1S2 BNIP3L BORCS5 BRAF BRD2 BRK1 BST2 BTG1 BTG2 BTG3 BTN3A1 BUB3 C11orf98 C12orf75 C1GALT1 C1orf21 CAB39 CACYBP CALCOCO2 CALM1 CALR CAMK4 CANX CAP1 CAPG CAPN1 CAPN2 CAPRIN1 CAPZA2 CAPZB CARD11 CARD16 CARHSP1 CARS1 CAST CBLB CBX4 CCDC107 CCDC124 CCDC69 CCDC91 CCL3 CCL3L1 CCL4 CCL4L2 CCL5 CCND2 CCND3 CCNH CCNL1 CCR7 CCT3 CCT6A CCT8 CD164 CD2 CD247 CD27 CD28 CD2BP2 CD300A CD3D CD3G CD44 CD47 CD48 CD5 CD52 CD53 CD55 CD6 CD63 CD69 CD7 CD74 CD81 CD82 CD84 CD8A CD8B CD96 CD99 CDC123 CDC14A CDC25B CDC42EP3 CDC42SE1 CDK2AP2 CDK6 CDKN1A CDR2 CDV3 CEBPB CELF2 CEMIP2 CENPX CEP85L CFL1 CFLAR CHCHD10 CHCHD3 CHD2 CHD9 CHLSN CHMP1B CHMP2A CHMP5 CHST11 CHST12 CISH CITED2 CKLF CKS2 CLDND1 CLEC2B CLEC2D CLIC1 CLIC3 CLTA CMC1 CMC2 CMIP CMTM3 CMTM6 CMTM7 CNOT6L CNTRL COG5 COMMD7 COMMD8 COPA COPB1 COPB2 COPE COPS5 COPZ1 COTL1 COX5A COX6C COX8A CPNE1 CPSF6 CREM CRIP1 CRTAM CRYBG1 CSNK1D CSNK2B CSRNP1 CST7 CTCF CTLA4 CTNNB1 CTSA CTSC CTSD CTSW CX3CR1 CXCL13 CXCR3 CXCR4 CXCR6 CYBA CYBC1 CYC1 CYCS CYFIP2 CYTH1 CYTH4 DAPK2 DBI DCTN2 DCXR DDIT3 DDIT4 DDX18 DDX3Y DECR1 DEDD2 DEF6 DEGS1 DEK DENND1B DENND2D DENND4A DGKA DGKZ DGUOK DHRS7 DIAPH1 DIP2A DNAJA1 DNAJA2 DNAJB1 DNAJB11 DNAJB4 DNAJB6 DNAJB9 DNAJC1 DNAJC15 DNPH1 DOCK10 DOCK8 DOK2 DPM3 DR1 DRAP1 DSTN DTHD1 DUSP1 DUSP10 DUSP11 DUSP16 DUSP2 DUSP4 DUSP5 DYNLL1 DYNLT1 ECH1 ECHS1 ECT2 EEF1A1 EEF1B2 EEF1G EEF2 EEIG1 EFHD2 EGR1 EID1 EIF1 EIF2A EIF2S3 EIF3E EIF3I EIF4A3 EIF4B EIF4G3 EIF5A EIF6 ELF1 ELL2 ELOVL1 ELOVL5 EMC6 EMC7 EMP3 ENO1 ENTPD1 EOMES EPC1 EPSTI1 ERCC5 ERN1 ERP44 ESYT2 ETFA ETFB ETNK1 ETS1 EVL F2R FABP5 FAM107B FAM174C FAM177A1 FAM53C FAS FASLG FAU FBL FBXO7 FCGR3A FCMR FCRL6 FDFT1 FDPS FGFBP2 FIBP FKBP11 FKBP1A FKBP5 FLNA FLOT1 FLT3LG FOS FOSB FOSL2 FOXN2 FOXO1 FOXP1 FTH1 FUBP1 FUS FUT8 FXYD5 FYN G3BP2 GAB3 GABARAPL1 GABARAPL2 GADD45A GADD45B GADD45G GALM GALNT2 GAPDH GATA3 GBP2 GBP4 GBP5 GCHFR GDI2 GET3 GFI1 GGA2 GIMAP1 GIMAP4 GIMAP5 GIMAP7 GLCCI1 GLG1 GLIPR1 GLUD1 GLUL GMDS GMFG GNAI2 GNAI3 GNG2 GNG5 GNLY GPCPD1 GPI GPR132 GPR171 GPR174 GPR183 GPR65 GPRIN3 GPSM3 GRK6 GRPEL1 GSTO1 GTF2I GTF3A GTF3C6 GYG1 GZMA GZMB GZMH GZMK GZMM H2AJ H2AX H3-3B H4C3 HAVCR2 HCLS1 HELB HELZ HERC1 HERPUD1 HIKESHI HIVEP2 HIVEP3 HLA-DMA HLA-DPA1 HLA-DPB1 HLA-DQA1 HLA-DQB1 HLA-DRA HLA-DRB1 HLA-DRB5 HLA-F HM13 HMGA1 HMGB1 HMGB2 HMGN1 HMGN3 HMOX2 HNRNPA0 HNRNPA3 HNRNPLL HNRNPR HOOK2 HOPX HPCAL1 HSD17B11 HSP90AA1 HSP90AB1 HSPA1A HSPA1B HSPA5 HSPA8 HSPA9 HSPB1 HSPD1 HSPE1 HSPH1 IAH1 ICAM2 ICAM3 ICOS ID2 IDH2 IER2 IER5 IER5L IFI16 IFI27L2 IFI35 IFITM1 IFITM2 IFITM3 IFNG IFNGR1 IFRD1 IGF2R IGFLR1 IKZF3 IL12RB1 IL2RB IL2RG IL32 IL6ST IL7R ILF3 ILK IMP3 IMPDH2 INPP4B INTS6 IP6K2 IPCEF1 IQGAP1 IQGAP2 IRF1 IRF9 ISCA1 ISG20 ITGA1 ITGA4 ITGAE ITGB1 ITGB2 ITGB3 ITGB7 ITK ITM2A ITM2C IVNS1ABP JAK3 JAML JMJD1C JMJD6 JMY JUN JUNB JUND KAT6B KDM6B KIF5B KLF13 KLF2 KLF3 KLF6 KLF9 KLRB1 KLRC2 KLRC4 KLRD1 KLRG1 KLRK1 KPNA2 KRTCAP2 KXD1 LAG3 LAIR2 LAMTOR1 LAMTOR4 LAMTOR5 LASP1 LAT LCK LCP2 LDHB LDLRAD4 LEF1 LEPROTL1 LGALS1 LGALS3 LIMD2 LIME1 LIMS1 LITAF LLGL2 LMAN1 LMNA LNPEP LPCAT1 LPIN1 LPXN LRPAP1 LSM2 LSP1 LSR LTB LUC7L3 LY6E LY9 LYAR LYST M6PR MACF1 MACROH2A1 MAD2L2 MAGED2 MALT1 MAML2 MAN2A1 MANF MAP2K2 MAP2K3 MAP3K2 MAP3K8 MAP4 MAP7D1 MAPK1 MAPKAPK2 MAPRE1 MAPRE2 MARCKSL1 MBP MCUB MDFIC MDH1 MDH2 MEA1 MED15 MEI1 METRNL MFF MGAT1 MGAT4A MGAT5 MIDN MIEN1 MIF MIS18BP1 MKNK2 MLLT3 MOB1A MOB3A MORF4L2 MPG MPZL3 MRFAP1L1 MRPL10 MRPL33 MRPL51 MRPL52 MRPS6 MSN MT2A MTCH1 MTHFD2 MYADM MYBL1 MYL12A MYL6 MYLIP MYO1F MYO1G MYO9B N4BP1 NAA38 NAA50 NACA NAMPT NAP1L4 NASP NBDY NBL1 NCF1 NCK2 NCKAP1L NCOA2 NCOR1 NCOR2 NDFIP1 NDFIP2 NDUFA11 NDUFA12 NDUFA13 NDUFA6 NDUFAB1 NDUFB10 NDUFB3 NDUFB6 NDUFB7 NDUFB8 NDUFC2 NDUFS6 NDUFS8 NDUFV1 NDUFV2 NEDD9 NEK7 NELL2 NEMF NEU1 NFAT5 NFATC2 NFATC3 NFE2L2 NFIL3 NFKB1 NFKB2 NFKBIA NFKBIZ NHERF1 NIBAN1 NICOL1 NKG7 NLRC3 NME2 NOP10 NOP53 NOSIP NPM1 NR3C1 NR4A1 NR4A2 NR4A3 NRBP1 NRDC NSD3 NSMCE1 NUCB1 NUCB2 NUDT21 NUDT22 NUDT5 NUFIP2 NUTF2 NXT1 OASL OAT ODC1 ODF2L OFD1 OPTN ORAI1 ORMDL3 OSBPL8 OSER1 OSTC OSTF1 OTUB1 OXNAD1 P2RY10 P2RY8 PA2G4 PABPC1 PACS1 PAF1 PAG1 PAK2 PAM PAPOLA PARK7 PARP1 PARVG PAXX PBX4 PBXIP1 PCED1B PCGF5 PCID2 PCMT1 PCMTD1 PCNX1 PDCD1 PDCD4 PDCD6 PDCL3 PDE3B PDE4A PDE4B PDE4D PDIA3 PDIA6 PEBP1 PEF1 PELI1 PER1 PFKFB3 PFN1 PGAM1 PGK1 PHACTR2 PHF1 PHLDA1 PHPT1 PHYKPL PIK3CD PIK3IP1 PIK3R1 PIK3R5 PIM1 PIM2 PIM3 PIN1 PIP4K2A PKM PLAAT3 PLAAT4 PLAC8 PLEC PLEK PLEK2 PLEKHF1 PLEKHO1 PLSCR3 PMAIP1 PMPCB PNN PNRC1 PNRC2 POLR2A POLR2E POLR2G POLR2L POMP PPA1 PPCS PPIB PPM1B PPM1G PPM1M PPP1CA PPP1CB PPP1R10 PPP1R12A PPP1R14B PPP1R15A PPP1R16B PPP1R18 PPP1R7 PPP2R2B PPP2R5C PPP3CA PPP4R2 PRDM1 PRDX3 PRDX5 PRDX6 PRELID1 PREX1 PRF1 PRKAR1A PRKCA PRKCB PRKCQ PRMT2 PRMT9 PRNP PRP4K PRRC2A PSMA1 PSMA2 PSMA4 PSMA5 PSMA6 PSMB10 PSMB3 PSMB6 PSMB7 PSMB8 PSMC3 PSMC4 PSMC5 PSMD13 PSMD4 PSMD8 PSME2 PSME4 PTBP3 PTDSS1 PTGER2 PTGER4 PTMS PTP4A2 PTPN1 PTPN22 PTPN4 PTPN6 PTPN7 PTPRA PTPRJ PTTG1 PUF60 PXN PYCARD PYHIN1 QTMAN RAB10 RAB14 RAB1B RAB27A RAB29 RAB3GAP1 RAB5IF RAB8B RAB9A RABAC1 RAC1 RALA RALGAPA1 RALY RANBP1 RAP1B RAPGEF1 RAPGEF6 RASA1 RASA3 RASAL3 RASGRP1 RASGRP2 RASSF1 RBBP4 RBFOX2 RBM17 RBM38 RBPJ RCAN3 REL RELB RFTN1 RGCC RGS1 RGS10 RGS14 RGS2 RHBDD2 RHOA RHOB RHOC RICTOR RILPL2 RIN3 RIPOR2 RNASEH2B RNF126 RNF139 RNF167 RNF187 RNF19A RNF213 RNF38 RNF7 RO60 ROCK1 ROMO1 RORA RPA3 RPL10 RPL10A RPL11 RPL12 RPL13 RPL13A RPL14 RPL18 RPL18A RPL19 RPL21 RPL22 RPL22L1 RPL23A RPL26 RPL27A RPL28 RPL29 RPL3 RPL30 RPL31 RPL32 RPL34 RPL35A RPL36 RPL36A RPL37 RPL38 RPL39 RPL4 RPL5 RPL6 RPL7 RPL7A RPL8 RPL9 RPLP0 RPLP1 RPLP2 RPS10 RPS10-NUDT3 RPS12 RPS13 RPS14 RPS15 RPS15A RPS16 RPS18 RPS20 RPS21 RPS23 RPS24 RPS25 RPS27A RPS27L RPS28 RPS29 RPS3 RPS3A RPS4X RPS5 RPS6 RPS6KA1 RPS6KA3 RPS7 RPS8 RPS9 RPSA RSBN1L RSU1 RTF1 RTF2 RTN3 RUNX1 RUNX2 RUNX3 S100A10 S100A11 S100A4 S100A6 S1PR1 S1PR4 S1PR5 SAMD3 SAMHD1 SAMSN1 SAT1 SATB1 SBDS SCAMP3 SCAND1 SCML4 SDCBP SDF2L1 SDF4 SEC11A SEC13 SEL1L3 SELENOK SELENOT SELPLG SEM1 SEPTIN2 SERPINB1 SERPINB9 SERTAD1 SET SETX SF3B4 SFMBT2 SH2D1A SH2D2A SH3BGRL3 SH3BP1 SH3BP5 SIK3 SIPA1 SIPA1L1 SIRPG SIRT2 SIT1 SKAP1 SKIL SLA SLA2 SLAMF1 SLAMF7 SLC20A1 SLC25A6 SLC2A3 SLC2A4RG SLC35D2 SLC38A2 SLC4A7 SLC7A5 SLF1 SLFN12L SLFN5 SLIRP SLTM SMAD7 SMAP2 SMARCC1 SMC3 SMIM7 SMU1 SNRK SNRPB SNRPB2 SNRPD2 SNRPE SNTB2 SNX1 SNX5 SNX9 SOCS1 SOCS3 SORL1 SP100 SP140 SPATS2L SPCS1 SPCS3 SPN SPOCK2 SPON2 SPRY1 SPTAN1 SQOR SQSTM1 SRA1 SRGAP3 SRGN SRI SRP9 SRPK2 SRRT SRSF2 SRSF7 SRSF9 SSBP4 SSH2 SSPN SSR1 ST13 ST3GAL1 ST8SIA4 STAT3 STAT4 STING1 STIP1 STK10 STK17B STK38 STMP1 STN1 SUCLG2 SUGT1 SUMO2 SUPT3H SURF4 SUSD3 SYNCRIP SYNE1 SYNE2 SYNGR2 SYTL1 SYTL2 TADA3 TAGAP TAGLN2 TALDO1 TANK TAP1 TBC1D10C TBC1D4 TBL1XR1 TBX21 TC2N TCF7 TCIRG1 TECR TENT5C TERF2IP TES TESC TEX264 TFRC TGFB1 TGFBR3 TGOLN2 THEMIS TIGIT TIPARP TIPRL TLE4 TLE5 TLN1 TMA7 TMBIM1 TMBIM4 TMCO1 TMED9 TMEM123 TMEM147 TMEM14C TMEM160 TMEM165 TMEM179B TMEM219 TMEM243 TMEM248 TMF1 TMPO TMSB10 TMX4 TNF TNFAIP3 TNFAIP8 TNFRSF1B TNFSF12 TNFSF8 TNFSF9 TNIK TNIP3 TOB1 TOMM5 TOMM7 TOX TPI1 TPM4 TPR TPST2 TPT1 TRADD TRAF1 TRAF3IP3 TRAF5 TRAPPC1 TRAPPC10 TRAPPC2L TRAPPC6A TRAT1 TRIM28 TRIM8 TRPC4AP TRPS1 TSC22D3 TSEN54 TSLIG1 TSPAN14 TSPAN5 TSPO TSPYL2 TTC39C TUBA1A TUBA1B TUBA1C TUBA4A TUBB2A TUBB4B TWF2 TXK TXNIP TXNL1 TXNL4A UBASH3A UBB UBE2A UBE2F UBE2K UBE2L6 UBE2N UBE2S UBL3 UBXN11 UBXN4 UCP2 UFC1 UGP2 UPP1 UQCR10 URM1 USP3 USP36 UXT VAMP5 VAMP8 VASP VDAC1 VDAC3 VIM VKORC1 VOPP1 VPS26A VPS37B VSIR WAPL WDR1 WDR82 WDR83OS WNK1 WSB1 XBP1 XCL1 XCL2 XRN2 YBX3 YME1L1 YPEL5 YWHAH YWHAQ ZBTB1 ZBTB20 ZBTB38 ZC3H12A ZEB1 ZEB2 ZFAND3 ZFAND5 ZFP36 ZFP36L2 ZNF10 ZNF276 ZNF331 ZNF683 ZNHIT1 ZNRF1 ZSWIM6 ZYX

Column: 262_2025_4187_MOESM4_ESM.xlsx-Table_S2-gene
Genes (1361): A1BG AATF ABCC1 ABHD17A ABI3 ABLIM1 ABRACL ACAA2 ACADVL ACAP2 ACIN1 ACP5 ACTB ACTG1 ACTN4 ACTR1A ACTR2 ACTR3 ADA ADAM10 ADAM8 ADD3 ADGRE5 ADGRG1 ADK ADRB2 ADSS2 AGO2 AGTRAP AHI1 AHNAK AHR AHSA1 AKAP13 AKIRIN2 AKNA AKR1B1 AKT3 ALG13 ALKBH7 ALOX5AP AMD1 ANAPC11 ANAPC5 ANKRD10 ANKRD28 ANKRD37 ANP32A ANP32B ANXA1 ANXA5 ANXA6 AOAH AP1G2 AP2B1 AP2M1 AP2S1 AP3S1 APBA2 APBB1IP APEX1 APMAP APOBEC3C APOBEC3G APOO AREG ARF5 ARF6 ARHGAP15 ARHGAP25 ARHGAP26 ARHGAP30 ARHGAP9 ARHGEF3 ARID5B ARIH1 ARL4A ARL4C ARL6IP1 ARL6IP5 ARL6IP6 ARPC1B ARPC2 ARPC3 ARPC4 ARPC5L ARPP19 ARRB2 ARRDC3 ASAP1 ASXL2 ATF3 ATG5 ATM ATP1A1 ATP1B3 ATP5F1C ATP5MC1 ATP5MC3 ATP5ME ATP5MF ATP5PB ATP5PO ATP6AP1 ATP6AP2 ATP6V0D1 ATP6V0E2 ATP6V1F ATP8A1 ATP8B4 ATXN1 AUTS2 B3GAT3 B4GALT1 BACC1 BACH2 BATF BAX BAZ1B BBLN BCAS2 BCL11B BCL2 BCL3 BDP1 BHLHE40 BICDL1 BIN2 BIRC2 BIRC3 BIRC6 BLOC1S1 BLOC1S2 BNIP3L BORCS5 BRAF BRD2 BRK1 BST2 BTG1 BTG2 BTG3 BTN3A1 BUB3 C11orf98 C12orf75 C1GALT1 C1orf21 CAB39 CACYBP CALCOCO2 CALM1 CALR CAMK4 CANX CAP1 CAPG CAPN1 CAPN2 CAPRIN1 CAPZA2 CAPZB CARD11 CARD16 CARHSP1 CARS1 CAST CBLB CBX4 CCDC107 CCDC124 CCDC69 CCDC91 CCL3 CCL3L1 CCL4 CCL4L2 CCL5 CCND2 CCND3 CCNH CCNL1 CCR7 CCT3 CCT6A CCT8 CD164 CD2 CD247 CD27 CD28 CD2BP2 CD300A CD3D CD3G CD44 CD47 CD48 CD5 CD52 CD53 CD55 CD6 CD63 CD69 CD7 CD74 CD81 CD82 CD84 CD8A CD8B CD96 CD99 CDC123 CDC14A CDC25B CDC42EP3 CDC42SE1 CDK2AP2 CDK6 CDKN1A CDR2 CDV3 CEBPB CELF2 CEMIP2 CENPX CEP85L CFL1 CFLAR CHCHD10 CHCHD3 CHD2 CHD9 CHLSN CHMP1B CHMP2A CHMP5 CHST11 CHST12 CISH CITED2 CKLF CKS2 CLDND1 CLEC2B CLEC2D CLIC1 CLIC3 CLTA CMC1 CMC2 CMIP CMTM3 CMTM6 CMTM7 CNOT6L CNTRL COG5 COMMD7 COMMD8 COPA COPB1 COPB2 COPE COPS5 COPZ1 COTL1 COX5A COX6C COX8A CPNE1 CPSF6 CREM CRIP1 CRTAM CRYBG1 CSNK1D CSNK2B CSRNP1 CST7 CTCF CTLA4 CTNNB1 CTSA CTSC CTSD CTSW CX3CR1 CXCL13 CXCR3 CXCR4 CXCR6 CYBA CYBC1 CYC1 CYCS CYFIP2 CYTH1 CYTH4 DAPK2 DBI DCTN2 DCXR DDIT3 DDIT4 DDX18 DDX3Y DECR1 DEDD2 DEF6 DEGS1 DEK DENND1B DENND2D DENND4A DGKA DGKZ DGUOK DHRS7 DIAPH1 DIP2A DNAJA1 DNAJA2 DNAJB1 DNAJB4 DNAJB6 DNAJB9 DNAJC1 DNAJC15 DNPH1 DOCK10 DOCK8 DOK2 DPM3 DR1 DRAP1 DSTN DTHD1 DUSP1 DUSP10 DUSP16 DUSP2 DUSP4 DUSP5 DYNLL1 DYNLT1 ECH1 ECHS1 EEF1A1 EEF1B2 EEF1G EEF2 EEIG1 EFHD2 EGR1 EID1 EIF1 EIF2A EIF2S3 EIF3E EIF3I EIF4A3 EIF4B EIF4G3 EIF5A EIF6 ELF1 ELL2 ELOVL1 ELOVL5 EMC6 EMC7 EMP3 ENO1 ENTPD1 EOMES EPC1 EPSTI1 ERCC5 ERN1 ERP44 ESYT2 ETFA ETFB ETNK1 ETS1 EVL F2R FABP5 FAM107B FAM174C FAM177A1 FAM53C FAS FASLG FAU FBL FBXO7 FCGR3A FCMR FCRL6 FDFT1 FDPS FGFBP2 FIBP FKBP11 FKBP1A FKBP5 FLNA FLOT1 FLT3LG FOS FOSB FOSL2 FOXN2 FOXO1 FOXP1 FTH1 FUBP1 FUS FUT8 FXYD5 FYN G3BP2 GAB3 GABARAPL1 GABARAPL2 GADD45A GADD45B GADD45G GALM GALNT2 GAPDH GATA3 GBP2 GBP4 GBP5 GCHFR GDI2 GET3 GFI1 GGA2 GIMAP1 GIMAP4 GIMAP5 GIMAP7 GLCCI1 GLG1 GLIPR1 GLUD1 GLUL GMDS GMFG GNAI2 GNAI3 GNG2 GNG5 GNLY GPCPD1 GPI GPR132 GPR171 GPR174 GPR183 GPR65 GPRIN3 GPSM3 GRK6 GRPEL1 GSTO1 GTF2I GTF3A GTF3C6 GYG1 GZMA GZMB GZMH GZMK GZMM H2AJ H2AX H3-3B H4C3 HAVCR2 HCLS1 HELB HELZ HERC1 HERPUD1 HIKESHI HIVEP2 HIVEP3 HLA-DMA HLA-DPA1 HLA-DPB1 HLA-DQA1 HLA-DQB1 HLA-DRA HLA-DRB1 HLA-DRB5 HLA-F HM13 HMGA1 HMGB1 HMGB2 HMGN1 HMGN3 HMOX2 HNRNPA0 HNRNPA3 HNRNPLL HNRNPR HOOK2 HOPX HPCAL1 HSD17B11 HSP90AA1 HSP90AB1 HSPA1A HSPA1B HSPA5 HSPA8 HSPA9 HSPB1 HSPD1 HSPE1 HSPH1 IAH1 ICAM2 ICAM3 ICOS ID2 IDH2 IER2 IER5 IER5L IFI16 IFI27L2 IFI35 IFITM1 IFITM2 IFITM3 IFNG IFNGR1 IFRD1 IGF2R IGFLR1 IKZF3 IL12RB1 IL2RB IL2RG IL32 IL6ST IL7R ILF3 ILK IMP3 IMPDH2 INPP4B INTS6 IP6K2 IPCEF1 IQGAP1 IQGAP2 IRF1 IRF9 ISCA1 ISG20 ITGA1 ITGA4 ITGAE ITGB1 ITGB2 ITGB7 ITK ITM2A ITM2C IVNS1ABP JAK3 JAML JMJD1C JMJD6 JMY JUN JUNB JUND KAT6B KDM6B KIF5B KLF13 KLF2 KLF3 KLF6 KLF9 KLRB1 KLRC2 KLRC4 KLRD1 KLRG1 KLRK1 KPNA2 KRTCAP2 KXD1 LAG3 LAIR2 LAMTOR1 LAMTOR4 LAMTOR5 LASP1 LAT LCK LCP2 LDHB LDLRAD4 LEF1 LEPROTL1 LGALS1 LGALS3 LIMD2 LIME1 LIMS1 LITAF LLGL2 LMAN1 LMNA LNPEP LPCAT1 LPIN1 LPXN LRPAP1 LSM2 LSP1 LSR LTB LUC7L3 LY6E LY9 LYAR LYST M6PR MACF1 MACROH2A1 MAD2L2 MAGED2 MALT1 MAML2 MAN2A1 MANF MAP2K2 MAP2K3 MAP3K2 MAP3K8 MAP4 MAP7D1 MAPK1 MAPKAPK2 MAPRE1 MAPRE2 MARCKSL1 MBP MCUB MDFIC MDH1 MDH2 MEA1 MED15 MEI1 METRNL MFF MGAT1 MGAT4A MGAT5 MIDN MIEN1 MIF MIS18BP1 MKNK2 MLLT3 MOB1A MOB3A MORF4L2 MPG MPZL3 MRFAP1L1 MRPL10 MRPL33 MRPL51 MRPL52 MRPS6 MSN MT2A MTCH1 MTHFD2 MYADM MYBL1 MYL12A MYL6 MYLIP MYO1F MYO1G MYO9B N4BP1 NAA38 NAA50 NACA NAMPT NAP1L4 NASP NBDY NBL1 NCF1 NCK2 NCKAP1L NCOA2 NCOR1 NCOR2 NDFIP1 NDFIP2 NDUFA11 NDUFA12 NDUFA13 NDUFA6 NDUFAB1 NDUFB10 NDUFB3 NDUFB6 NDUFB7 NDUFB8 NDUFC2 NDUFS6 NDUFS8 NDUFV1 NDUFV2 NEDD9 NEK7 NELL2 NEMF NEU1 NFAT5 NFATC2 NFATC3 NFE2L2 NFIL3 NFKB1 NFKB2 NFKBIA NFKBIZ NHERF1 NIBAN1 NICOL1 NKG7 NLRC3 NME2 NOP10 NOP53 NOSIP NPM1 NR3C1 NR4A1 NR4A2 NR4A3 NRBP1 NRDC NSD3 NSMCE1 NUCB1 NUCB2 NUDT21 NUDT22 NUDT5 NUFIP2 NUTF2 NXT1 OASL OAT ODC1 ODF2L OFD1 OPTN ORAI1 ORMDL3 OSBPL8 OSER1 OSTC OSTF1 OTUB1 OXNAD1 P2RY10 P2RY8 PA2G4 PABPC1 PACS1 PAF1 PAG1 PAK2 PAM PAPOLA PARK7 PARP1 PARVG PAXX PBX4 PBXIP1 PCED1B PCGF5 PCID2 PCMT1 PCMTD1 PCNX1 PDCD1 PDCD4 PDCD6 PDCL3 PDE3B PDE4A PDE4B PDE4D PDIA3 PDIA6 PEBP1 PEF1 PELI1 PER1 PFKFB3 PFN1 PGAM1 PGK1 PHACTR2 PHF1 PHLDA1 PHPT1 PHYKPL PIK3CD PIK3IP1 PIK3R1 PIK3R5 PIM1 PIM2 PIM3 PIN1 PIP4K2A PKM PLAAT3 PLAAT4 PLAC8 PLEC PLEK PLEKHF1 PLEKHO1 PLSCR3 PMAIP1 PMPCB PNN PNRC1 PNRC2 POLR2A POLR2E POLR2G POLR2L POMP PPA1 PPCS PPIB PPM1B PPM1G PPM1M PPP1CA PPP1CB PPP1R10 PPP1R12A PPP1R14B PPP1R15A PPP1R16B PPP1R18 PPP1R7 PPP2R2B PPP2R5C PPP3CA PPP4R2 PRDM1 PRDX3 PRDX5 PRDX6 PRELID1 PREX1 PRF1 PRKAR1A PRKCA PRKCB PRKCQ PRMT2 PRMT9 PRNP PRP4K PRRC2A PSMA1 PSMA2 PSMA4 PSMA5 PSMA6 PSMB10 PSMB3 PSMB6 PSMB7 PSMB8 PSMC3 PSMC4 PSMC5 PSMD13 PSMD4 PSMD8 PSME2 PSME4 PTBP3 PTDSS1 PTGER2 PTGER4 PTMS PTP4A2 PTPN1 PTPN22 PTPN4 PTPN6 PTPN7 PTPRA PTPRJ PTTG1 PUF60 PXN PYCARD PYHIN1 QTMAN RAB10 RAB14 RAB1B RAB27A RAB29 RAB3GAP1 RAB5IF RAB8B RAB9A RABAC1 RAC1 RALA RALGAPA1 RALY RANBP1 RAP1B RAPGEF1 RAPGEF6 RASA1 RASA3 RASAL3 RASGRP1 RASGRP2 RASSF1 RBBP4 RBFOX2 RBM17 RBM38 RBPJ RCAN3 REL RELB RFTN1 RGCC RGS1 RGS10 RGS14 RGS2 RHBDD2 RHOA RHOB RHOC RICTOR RILPL2 RIN3 RIPOR2 RNASEH2B RNF126 RNF139 RNF167 RNF187 RNF19A RNF213 RNF38 RNF7 RO60 ROCK1 ROMO1 RORA RPA3 RPL10 RPL10A RPL11 RPL12 RPL13 RPL13A RPL14 RPL18 RPL18A RPL19 RPL21 RPL22 RPL22L1 RPL23A RPL26 RPL27A RPL28 RPL29 RPL3 RPL30 RPL32 RPL34 RPL35A RPL36 RPL36A RPL37 RPL38 RPL39 RPL4 RPL5 RPL6 RPL7 RPL7A RPL8 RPL9 RPLP0 RPLP1 RPLP2 RPS10 RPS10-NUDT3 RPS12 RPS13 RPS14 RPS15 RPS15A RPS16 RPS18 RPS20 RPS21 RPS23 RPS24 RPS25 RPS27A RPS27L RPS28 RPS29 RPS3 RPS3A RPS4X RPS5 RPS6 RPS6KA1 RPS6KA3 RPS7 RPS8 RPS9 RPSA RSBN1L RSU1 RTF1 RTF2 RTN3 RUNX1 RUNX2 RUNX3 S100A10 S100A11 S100A4 S100A6 S1PR1 S1PR4 S1PR5 SAMD3 SAMHD1 SAMSN1 SAT1 SATB1 SBDS SCAMP3 SCAND1 SCML4 SDCBP SDF2L1 SDF4 SEC11A SEC13 SEL1L3 SELENOK SELENOT SELPLG SEM1 SEPTIN2 SERPINB1 SERPINB9 SERTAD1 SET SETX SF3B4 SFMBT2 SH2D1A SH2D2A SH3BGRL3 SH3BP1 SH3BP5 SIK3 SIPA1 SIPA1L1 SIRPG SIRT2 SIT1 SKAP1 SKIL SLA SLA2 SLAMF1 SLAMF7 SLC20A1 SLC25A6 SLC2A3 SLC2A4RG SLC35D2 SLC38A2 SLC4A7 SLC7A5 SLF1 SLFN12L SLFN5 SLIRP SLTM SMAD7 SMAP2 SMARCC1 SMC3 SMIM7 SMU1 SNRK SNRPB SNRPB2 SNRPD2 SNRPE SNTB2 SNX1 SNX5 SNX9 SOCS1 SOCS3 SORL1 SP100 SP140 SPATS2L SPCS1 SPCS3 SPN SPOCK2 SPON2 SPRY1 SPTAN1 SQOR SQSTM1 SRA1 SRGAP3 SRGN SRI SRP9 SRPK2 SRRT SRSF2 SRSF7 SRSF9 SSBP4 SSH2 SSR1 ST13 ST3GAL1 ST8SIA4 STAT3 STAT4 STING1 STIP1 STK10 STK17B STK38 STMP1 STN1 SUCLG2 SUGT1 SUMO2 SUPT3H SURF4 SUSD3 SYNCRIP SYNE1 SYNE2 SYNGR2 SYTL1 SYTL2 TADA3 TAGAP TAGLN2 TALDO1 TANK TAP1 TBC1D10C TBC1D4 TBL1XR1 TBX21 TC2N TCF7 TCIRG1 TECR TENT5C TERF2IP TES TESC TEX264 TGFB1 TGFBR3 TGOLN2 THEMIS TIGIT TIPARP TIPRL TLE4 TLE5 TLN1 TMA7 TMBIM1 TMBIM4 TMCO1 TMED9 TMEM123 TMEM147 TMEM14C TMEM160 TMEM165 TMEM179B TMEM219 TMEM243 TMEM248 TMF1 TMPO TMSB10 TMX4 TNF TNFAIP3 TNFAIP8 TNFRSF1B TNFSF12 TNFSF8 TNFSF9 TNIK TNIP3 TOB1 TOMM5 TOMM7 TOX TPI1 TPM4 TPR TPST2 TPT1 TRADD TRAF1 TRAF3IP3 TRAF5 TRAPPC1 TRAPPC10 TRAPPC2L TRAPPC6A TRAT1 TRIM28 TRIM8 TRPC4AP TRPS1 TSC22D3 TSEN54 TSLIG1 TSPAN14 TSPAN5 TSPO TSPYL2 TTC39C TUBA1A TUBA1B TUBA1C TUBA4A TUBB2A TUBB4B TWF2 TXK TXNIP TXNL1 TXNL4A UBASH3A UBB UBE2A UBE2F UBE2K UBE2L6 UBE2N UBE2S UBL3 UBXN11 UBXN4 UCP2 UFC1 UGP2 UPP1 UQCR10 URM1 USP3 USP36 UXT VAMP5 VAMP8 VASP VDAC1 VDAC3 VIM VKORC1 VOPP1 VPS26A VPS37B VSIR WAPL WDR1 WDR82 WDR83OS WNK1 WSB1 XBP1 XCL1 XCL2 XRN2 YBX3 YME1L1 YPEL5 YWHAH YWHAQ ZBTB1 ZBTB20 ZBTB38 ZC3H12A ZEB1 ZEB2 ZFAND3 ZFAND5 ZFP36 ZFP36L2 ZNF10 ZNF276 ZNF331 ZNF683 ZNHIT1 ZNRF1 ZSWIM6 ZYX

Column: 262_2025_4187_MOESM5_ESM.xlsx-Sheet1-Unnamed_0
Genes (33): BTG2 CD55 CSRNP1 EGR1 FAM177A1 FOSL2 FOXP1 GPR183 IFRD1 IL7R LMNA MGAT4A MYADM NEU1 NR4A1 NR4A3 PDE4B PER1 PFKFB3 PIK3R1 REL RGCC RGPD5 RIPOR2 SKIL STAT4 TC2N TCF7 TSC22D2 TSPYL2 USP36 YPEL5 ZFP36L2

Column: 262_2025_4187_MOESM5_ESM.xlsx-Sheet1-Unnamed_1
Genes (200): ACTR3 ANAPC16 ANKRD10 ANP32E ANXA2 ANXA5 ANXA6 APOBEC3C APOBEC3G ARL6IP1 ARL6IP5 ARPC1B ARPC3 ARPC4 ARPC5 ATP5F1A ATP5F1B ATP5F1C ATP5MC2 ATP5MC3 ATP5MG ATP6V0E1 BRK1 BUB3 C11orf58 CALM3 CAP1 CAPZB CASP4 CBX3 CCL3 CCL4 CCL4L1 CCNDBP1 CD164 CD27 CD38 CD63 CDK2AP2 CHCHD2 CLIC1 CNOT9 COPE COTL1 COX5A COX6A1 COX6C COX7A2 COX7C COX8A CSNK2B CTSC CTSD CTSW CXCR6 CYBC1 CYRIB DDOST DENND2D ECH1 EDF1 EID1 EIF3C EIF3H EIF4H ELOB ETNK1 EWSR1 FKBP1A GABARAP GBP2 GBP5 GIMAP4 GIMAP7 GMFG GNG5 GPI GSTP1 GZMA GZMB GZMH HAVCR2 HCST HINT1 HLA-DPA1 HLA-DPB1 HLA-DRA HLA-DRB1 HLA-DRB5 HMGB2 HMGN1 HMGN2 HNRNPF IDH2 IFI16 IFI6 IFNG IKZF3 IL2RB INPP4B IRF9 ISG15 ITM2A KLRD1 LASP1 LAT LCK LCP2 LDHB LSP1 LY6E LYST M6PR MAP4K1 MAT2B MIF MOB1A MT2A MYL12B NDUFA13 NDUFB8 NKG7 NONO OST4 PARK7 PDCD1 PGAM1 PKM PLAAT4 PPIB PPP1CA PRDM1 PRDX1 PRELID1 PRF1 PRKAR1A PRR13 PSMA1 PSMA2 PSMA3 PSMA5 PSMA6 PSMA7 PSMB1 PSMB10 PSMB3 PSMB4 PSMB8 PSMB9 PSMD8 PSME2 PSTPIP1 PTPN6 PTPN7 PYHIN1 RAB27A RAC2 RAN RBPJ RHOA RNASEK RPN1 S100A11 S100A4 SASH3 SH2D1A SH3KBP1 SHISA5 SIRPG SIT1 SLAMF7 SLC25A5 SNRPB SNRPD2 SOD1 SPCS1 SRP14 SRP9 SSR4 STAT1 SUB1 SUMO2 SURF4 TAP1 TIGIT TNFRSF1B TPI1 TRAF3IP3 TRMT112 TSPO TUBB U2AF1 UBE2L6 UBE2V1 UBXN1 UCP2 WDR1 XRCC5 XRCC6 YWHAE

Column: 262_2025_4187_MOESM5_ESM.xlsx-Sheet1-Unnamed_2
Genes (88): B2M CALR CANX CD4 CD74 CD8A CD8B CIITA CREB1 CTSB CTSL CTSS HLA-A HLA-B HLA-C HLA-DMA HLA-DMB HLA-DOA HLA-DOB HLA-DPA1 HLA-DPB1 HLA-DQA1 HLA-DQA2 HLA-DQB1 HLA-DRA HLA-DRB1 HLA-DRB3 HLA-DRB4 HLA-DRB5 HLA-E HLA-F HLA-G HSP90AA1 HSP90AB1 HSPA1A HSPA1B HSPA1L HSPA2 HSPA4 HSPA5 HSPA6 HSPA8 IFI30 IFNA1 IFNA10 IFNA13 IFNA14 IFNA16 IFNA17 IFNA2 IFNA21 IFNA4 IFNA5 IFNA6 IFNA7 IFNA8 KIR2DL1 KIR2DL2 KIR2DL3 KIR2DL4 KIR2DL5A KIR2DS1 KIR2DS3 KIR2DS4 KIR2DS5 KIR3DL1 KIR3DL2 KIR3DL3 KLRC1 KLRC2 KLRC3 KLRC4 KLRD1 LGMN LTA NFYA NFYB NFYC PDIA3 PSME1 PSME2 PSME3 RFX5 RFXANK RFXAP TAP1 TAP2 TAPBP
